Paper: PMC5316841
Gene lists read by software from the paper's tables and supplementary files (Rummagene). Names were converted to human gene symbols, whatever the organism studied; row order is not kept.

Column: ncomms14405-s4.xlsx-Hoja1-Heat_shock_proteins_and_other_HSF1_gene_targets_expression_in_the_HD_brain_Hodges_et_al_2015
Caption: Supplementary Data 3Heat Shock Proteins down-regulated in the brain of patients with HD
Genes (75): ALK BID BMS1 CBFA2T3 CCT2 CCT5 CCT8 CHD3 CHST11 CLTC CRYM DAZL DLGAP1 DNAJA2 DNAJA4 DNAJB5 DNAJC12 DNAJC5 DNAJC6 DNAJC7 DNAJC8 E2F3 EIF4A2 FKBP4 FOXP1 FTCD GNG7 HCN2 HSP90AB1 HSPA14 HSPA8 HSPBP1 HSPH1 KCNN1 LARGE1 MACROH2A1 MAD1L1 MATR3 ME1 MICAL2 MRPL12 MTSS1 NOP16 NRG1 NYAP2 PGK1 PRKCB PRKN PTPRN2 PTPRS RANBP3 RANGAP1 RAPH1 RUSC1 SEMA6C SERAC1 SHANK2 SIN3B SLC35F3 SNAP29 SPTAN1 SRPK2 STAT6 STIP1 STX6 SYT7 TMEM132A TNFRSF8 TRAF3 TRIO UBB UBE2B UBQLN1 ZFPM1 ZFYVE28
